Source: Rummagene, which extracts columns of genes from supplementary tables. Genes are given as human symbols even where the study used another organism, and not in the table's order.

Genes (10): ATP5PF, F10, F11, F12, F2, F3, F5, F7, F8, F9
Column: polymers-14-02369.nxml--Formulation
Caption: kinetic results showed that the hydrogels have Fickian diffusion, and detailed results are in **Table 3**  R2 and coefficient values of Kinetic models used for β-CD hydrogelsR2F1F2F3F4F5F6F7F8F9F10F11F12F13F14OF

Paper: PMC9227890
